Paper: PMC13375020
Gene lists read by software from the paper's tables and supplementary files (Rummagene). Names were converted to human gene symbols, whatever the organism studied; row order is not kept.

Column: pgen.1012211.s005.xlsx-Table_H-Table_H_Multidomain_gene_list
Genes (194): C1orf115, CDHR4, FADS1, TMEM258, CWF19L1, SOX6, SHBG, MRPL4, QRICH1, APOL3, UGT1A6, LRRC37A2, BTN3A3, PPP2R3A, MYBPC3, WBP4, ATP13A1, FMNL1, STAG1, MANBA, PTPN11, DHODH, GPX1, GMIP, COL7A1, HSD17B11, WNT3, UCN2, PSG5, IZUMO1, FAM180B, LIPA, H1-2, DNMBP, LPL, PANX1, UGT1A1, MICB, KRTCAP3, CLIC1, SLC39A13, BTN3A2, GATAD2A, C4orf36, ZNF486, CD276, HP, PKD2L1, RASIP1, H3C2, BRI3, SNX17, MLXIPL, PNPLA3, NAA25, MPV17L2, HKDC1, BMP8A, CHEK2, FBF1, ABO, ALDH2, AGER, CILP2, TMEM116, PPP1R16A, DDX39B, GPN1, HLA-B, EIF2B4, TRIM65, HAPLN4, OBP2B, GSTT2B, SLC44A4, SLC35G2, FADS3, TTC28, UVRAG, KRT8, CRHR1, LRRC14, HLA-DRB1, CYP21A2, BLOC1S2, GPT, C1QTNF4, TRIM47, PPM1G, SAMM50, NOTCH4, KLHL8, AFF1, KANSL1, REEP3, S1PR2, IL38, DDT, L3MBTL3, MTCH2, APOE, MST1, HLA-DPA1, IL1RN, RNF5, APOC1, NCAN, GRB14, RAPSN, HLA-DQA2, KIFC2, TM6SF2, AP1G1, HLA-C, PBX2, APOC3, ADH5, PEPD, RORA, TUFM, PCCB, CHST8, NFATC2IP, P4HTM, TRIM10, C4A, DGAT2, IFITM3, AKNA, LPAR2, MAPT, PPP1R18, HPR, ZFP57, NTN5, ADH4, CPN1, PSMC3, NRBF2, NEU1, FNDC4, HLA-DQA1, MON1A, ERLIN1, AKR1C4, HLA-DQB1, DALRD3, GPAM, OLFM1, NRBP1, NDUFAF3, ABCC2, HLA-DRB5, PABPC4, MAU2, TRIM2, ATF6B, METAP1, MAMSTR, GSTT2, SUPV3L1, WHRN, SHISA5, FRK, VPS28, TOR1B, ADH1B, FCGR2A, HLA-DRA, ANO7, SERPINA1, KRT79, HSD17B13, AGPAT1, FADS2, TREX1, FLOT1, CYP2C19, KRT18, FUT2, WDR91, HLA-DQB2, GCKR, SERPINF2, NCK1, UGT1A3, BORCS8-MEF2B, FCGR2B, INHBC, ABHD16A, LRRC37A, NT5DC1, FES, APOM

Column: pgen.1012211.s005.xlsx-Table_L-Unnamed_1
Genes (951): BORCS8, SF3A1, ZNF34, HK1, SHKBP1, AGER, METAP1, RNF5, DDRGK1, PTH1R, LILRB3, ZNF486, ERLIN1, KANSL1, EIF5A, GPS2, DCDC2, CHRNE, TSPAN15, PPP2R3A, SLC17A2, FBXW4, HLA-G, DEFB134, TGFB1, CARF, TMEM116, CAMKK2, CCNJ, UCN2, CLIC1, RASIP1, NBEAL2, SPATA31F1, KCNIP2, MAPKAPK5, ENKD1, ARL17B, VSTM5, FMNL1, EIF2B4, C1orf115, TSBP1, GFOD1, UBE2Z, FCGRT, ALDH1A2, EIF4B, ADAMTSL2, ANK1, HEPHL1, FNDC4, DALRD3, HLA-E, ZNF583, GOLT1B, SNN, BCL2L11, SLC12A4, ZSCAN23, MANBA, FADS3, NUAK2, OR2B8, CCDC77, ARL17A, HLA-DPB1, DEF6, NPIPB7, FCRLB, NAA25, GPN1, ABHD12B, FLRT3, TMC8, ARMH3, PABPC4, GLDC, NTN5, TM6SF2, VWA8, SPX, BMPR2, PLA2G6, RPS6KB1, SRP54, DNLZ, PPP6R2, NEK9, TMEM265, C17orf107, RAB29, BRI3, IRS1, HBP1, NPIPB9, GNMT, IL12RB1, TUFM, SLC20A2, BRD2, ASGR2, SLC67A1, PLEKHA4, PGP, GTF2B, ZFYVE1, VPS28, RECQL4, CALB2, SLC4A11, TREX1, PHETA1, CYREN, C4orf36, TNKS2, OXCT2, ST3GAL4, SLC68A1, RXRA, TARBP2, IZUMO1, CCR3, SAMM50, NR3C2, TRIM5, HJURP, HLA-DQB2, ALDH2, ABCG5, PCYOX1, CABLES2, PROCR, LCAT, HORMAD1, ARHGAP25, ILRUN, TMEM184B, NRBP1, PRPF8, UGT1A8, TULP2, BET1L, LST1, AKNA, MPV17L2, MIF, TOR1B, NECTIN2, TMEM263, CLEC4M, MFHAS1, TNFRSF10B, UBE2E3, MPST, FYCO1, CYP21A2, FBF1, ARPC2, BSN, KIF16B, MAMSTR, SRRT, TCF7L2, PPP1R3B, KIFC2, RBL2, HSPA4, DHRS9, ANO7, PBX2, SLC33A1, ITGA1, ABCC3, TRAF1, MAU2, GPSM1, MAN1A2, FAM216B, GPR83, FADS2, PMFBP1, ZNF165, AP3B1, IER3, TMEM167B, PRMT7, MAPT, STRADA, COG4, ZNF251, MRPL18, NFATC4, SHISA5, LTBP3, KLHDC8B, NUDT9, KIAA0319, LRRC3C, GSTA1, C6orf15, NRBF2, DLX3, ARIH2, C8orf74, ATF6B, TMEM147, LTBR, WASHC2C, ATG16L1, SLC2A11, CSF1, KLHL8, CSTPP1, GSTT2B, SLC16A11, PLEKHM1, ACHE, CTSD, RPL8, HIC1, LTB, KLHL18, GABBR1, NLRP6, PROZ, SLC39A12, NCAN, REEP3, DVL2, GSTT2, PNPLA3, PPM1G, CA11, PGAP6, IFITM3, CEBPA, CDSN, SKIC2, COL7A1, PPARA, FLACC1, METTL21A, ZNF638, KRT18, SCUBE2, HMGN4, NCK1, TMC4, CAD, MTMR9, SULT2A1, DUS2, CPSF1, WDR81, KRTCAP3, RIN3, HLA-DOA, INPP5E, STARD10, INHBC, B4GALNT4, ABHD16A, HLA-C, SNX17, TRIM34, ADH6, CRIM1, TRIP6, MTCH2, MRPL4, AQP10, FCGR3A, HLA-DRB1, PTPA, IRF2BP2, NFATC2IP, MICB, CDK5RAP3, C1QTNF4, CCDC12, EVI5, PSMC5, IGF2R, TRIM10, PCSK9, CCND2, LTBP4, DPP7, ZCCHC2, NEIL2, MAP3K12, CHCHD6, SIGLEC1, ZNF322, CARS1, NSF, ACYP1, UVRAG, MYBPC3, SETD2, CISD2, CILP2, BCL7B, DNAJC13, HSD17B14, MON1A, TTC28, H2BC5, SPATA33, SLC12A5, APOH, ERCC6L2, ATP5MC1, ATP6V1G2, BLOC1S2, ZFTRAF1, SLC30A5, KLF5, COMMD5, ELP6, RIPOR2, CD68, GCC2, HGH1, PAQR9, ZNF835, CHRNB2, GYPE, HFE, RAP1GAP, USP17L2, GCKR, TRIM50, KDM6B, PTPRF, PSG5, LY6G6C, TMEM14A, YKT6, VPS9D1, BRAP, WNT3, ZKSCAN3, RNFT1, CDYL2, SEC31B, PHKG2, NEURL4, MSRA, FERRY3, HLA-DRB5, KLRC1, B4GALT1, IMPG2, ITPKC, HSD17B11, SERPING1, RBBP5, UFSP1, ADH4, C4A, HPS6, GOLPH3L, ABHD6, SNX13, NAA38, PELO, SKIL, NECAB2, RNF215, IL27, MST1, AGBL3, METTL25B, PKD1L3, ADH1C, EIF6, GPX1, CDHR4, GSTM3, LILRB5, DHODH, UGT1A6, TRPC4AP, PFKM, ACVR1C, MYO1B, TSC2, HNF1A, DDOST, H3C12, ZSCAN9, NUP160, ICA1L, PTPN23, SEC16B, MROH6, H3-3B, HLA-DQA1, MPDZ, BLTP3A, NDUFAF3, C1GALT1, BTN3A2, CCR1, BMP8A, GALNT3, FNBP1L, VARS2, GPX7, NLRP3, SLC17A1, GCNT4, TMED10, APOA5, LCLAT1, TMEM236, FES, ACOT13, TXNDC11, SIGLEC9, FCGR2A, ACOX1, PISD, ZKSCAN4, GAB2, SLC22A3, XCR1, DENND2B, MFGE8, MYLK4, FLOT1, PSMA4, BTN3A3, DLG4, OASL, UGT1A3, EIF4G3, SLC44A4, CHST8, TECPR1, CARD9, DNAH17, SELL, RORA, SURF1, TDRD10, WDR91, NDUFS3, SIRAL1, CBX1, TMCC2, SLC16A8, GNAZ, STKLD1, CATSPERT, AFF1, SPPL3, ZNF335, COQ8B, GATAD2A, MRPS21, RSPO1, EIF2S2, NDUFA3, GATC, NOTCH4, TRIM2, APOC1, GSTT4, USP1, ZNF512B, ACOX2, PPP1R37, FCGR2C, SENP7, TMEM176B, NT5DC1, QRICH1, MTMR3, ZNF470, DDR1, LIPA, DGAT2, SEC16A, TCTA, SLCO1A2, PNMT, PANX1, SH2D2A, PLA2G15, P4HTM, HP, SERPINA1, ADCK5, KLRC3, XKR6, RSPO3, TSEN34, SWAP70, TMEM258, CDK11B, PRMT6, IL20RB, ATP13A1, FSCN2, SLC35E2B, TMED5, HDGF, CASP8, IL1RN, C12orf43, CHEK2, PEPD, RNF39, H1-7, ERMP1, CTRL, KRT79, ATP2A1, SOX6, MMP9, MEF2B, MRPL38, FGFR2, VSX1, ARRDC2, PGAP3, EIF2B2, FUT2, UBE2D3, ZSCAN12, ACTG1, GSDMD, SHMT1, MLST8, BTNL2, CHMP1A, EDEM1, ALOX5, TMEM81, CDPF1, SERTAD2, NFATC3, ZFAND4, SLC35G2, GRB14, NEU1, GSTA5, TMBIM1, PLXNB2, PLTP, ATP1B2, SULT1A2, ZNF404, SPHK2, DYSF, TNPO1, LTA, PCCB, CLEC10A, SPATA2L, TRIM31, ZNF281, PTPN11, C6orf62, ZSCAN16, MLEC, HLA-DPA1, TXNL4B, DGKD, LILRA6, MYH7B, AKIP1, SLCO1B1, S1PR3, SCN2A, OLFM1, ZPBP2, HLA-DMA, AOC1, GYS2, BAIAP2L2, ADH1B, DMKN, DDX6, ZSCAN26, NINJ1, SLC39A13, OR2H2, ZFP28, TMEM176A, CD79B, TOP3A, LLGL1, PPP1R16A, PSEN1, UGT1A9, ZNF7, ERGIC2, ZNF563, GAS2L1, TTLL6, KIAA1614, NELFE, ANGPTL3, MCM6, ARHGAP10, CFHR2, TMC6, ATG16L2, LCT, SMARCD3, H2BC12, HSPA1B, LPAR2, CTSS, COLEC10, FOXRED1, C3orf62, RPS9, DSTYK, LGR6, POFUT1, ZNF667, RP1L1, YBX2, GMIP, NYNRIN, P2RX7, GGH, PGAP4, APOC2, MOG, HSPG2, HACD1, DLX5, EDEM2, NF2, ACSS2, SETDB1, MAFB, SP1, TRIOBP, HLA-DQA2, NUBP1, GSDMB, ZC2HC1C, NTRK1, ERN1, LIPG, HKDC1, ATF7IP, ABCF2, VPS37D, ZNF236, RIC1, L3MBTL3, STAM, ZNF71, ADH5, RSPO2, FNDC10, RAPSN, LRRC14, ABCF1, C1orf54, NUDC, APOC3, PRAG1, FAM180B, PDE4C, CYP2C19, FBXW12, ABCC2, PPP1R21, TNF, CD276, CCDC18, SLC45A4, SLC1A3, DDX39B, PSMC3, TONSL, TIMD4, SAG, ARHGAP39, TMPRSS6, KLRK1, WDR6, RER1, CEBPG, DNMBP, FABP1, TBC1D12, NUPR1, CCRL2, ZPR1, BLK, CTSK, APOE, GINS1, GPRC5C, TMEM171, TMPRSS11E, HLA-DQB1, AMHR2, ZNF641, CCDC157, ZDHHC6, ZBTB7A, DDT, CCDC126, MAP1LC3A, SHBG, CNTROB, AKR7A3, UNC13D, KCTD6, MARVELD3, DCT, PRSS55, IFT172, CWF19L1, KCNAB3, CERS2, MLXIPL, AS3MT, OBP2B, SDCBP, WBP4, ZNF589, COG5, ZNF19, FHIP2A, PGGHG, HLA-B, SLC45A3, ARHGAP27, CDA, GPR180, ATRNL1, ZNF76, ZNF250, EIF2AK4, MPIG6B, ZSCAN31, PGF, ACAD10, PHLDB1, IL6R, DCLK2, MRC1, HLA-DRA, HSPA1A, TRIM38, CCDC116, TNFRSF11B, CPN1, SMOC2, GALK1, TFAP4, COBLL1, PKD2L1, ADAMTS13, H1-2, BCAP29, POLR1H, ITIH3, LRRC37A, SLC35G5, LRRC43, RHOA, MED23, GALT, SUPV3L1, HAPLN4, FKRP, TMEM89, PTTG1IP, AIF1, TIGD6, ST6GAL1, CASKIN1, GPT, TAP1, RPP14, SPRYD4, KRT8, SNF8, S1PR2, FCGR2B, AZIN1, NCKIPSD, MERTK, MYO15A, ADCY4, SH2D5, LDHB, ENTR1, YAP1, TET2, CCDC158, TRIM65, PRRT1, SPTLC3, SLCO1C1, STAT4, TNXB, NBEAL1, STEAP1B, KDM5A, EFHD1, HRG, FADS1, ERBB2, MSH5, HECTD4, UGT1A1, GJA4, ADAR, DCPS, PPP1R18, NUCB1, STYXL1, SENP3, CCDC71, SFTA2, AGPAT1, HPR, TBC1D8, GPBAR1, WAC, CDK10, BPTF, SERPINF2, SLC17A3, SPPL2C, PRR12, ACTMAP, BORCS8-MEF2B, PEX6, UGT1A4, PPT2, ACADVL, PKD1, RALGDS, IFITM2, IKZF3, PIGV, ARGLU1, ETS2, CYBRD1, EFNB3, MED24, DLX6, H2AC6, FBXO17, WHRN, MED22, NLGN2, B3GAT1, FBLN7, AKR1C4, AMT, ZNF189, AGPAT5, IFI27L1, SULT2B1, ARL14EP, H3C2, PRKD2, APOM, CSNK1G3, GPAM, NFIL3, WNT8B, HSD17B13, IL32, FUBP1, ECM1, CYP2B6, TTLL13, DPEP1, PDHB, XPO6, TRIM47, PIGN, CCDC97, PSORS1C1, TCF19, PDE8B, TFRC, ZFPM1, HLA-DOB, MYMK, STAG1, KLF10, APOL3, CTSB, SULT1A1, AP1G1, HMGXB3, RPS6, ARNT, CRHR1, NAP1L4, DOCK7, EHBP1L1, LPL, TMEM106B, NDUFB8, GPER1, MAFF, SMIM19, FRK, DLG5, TREH, TARS2, TRIM8, PDE3A, NUCKS1, ABO, SLCO1B3, FAM43B, ZKSCAN8, GFOD2, LRRC37A2, MROH2A, DCBLD2, DTNBP1, NGRN, AK8, QSOX2, ADAP1, DPEP3, EPHA2, SLC52A2, ANO5, CUEDC2, BHLHE41, FUT1, ADAMTSL1, IL38, ZFP57, ZNF764, CASTOR1, ASGR1, PRSS16, UGT1A10
